Paper: PMC10757029
Source: Rummagene, which extracts columns of genes from supplementary tables. Genes are given as human symbols even where the study used another organism, and not in the table's order.

Column: mmc2.xlsx-Supplementary_Table_S1_revised-Assay_abbreviation
Caption: Supplementary File 2 (XLS)Table S1
Genes (163): XCL1, IDUA, BOC, F11, PLTP, PTPRS, TNFRSF11A, NRP1, MMP12, CST3, SERPINA7, ICAM3, CTRC, TGFBI, FCGR3B, IL17D, CR2, COMP, GAS6, EFEMP1, LPL, IKBKG, MET, HAO1, NPPB, CA5A, ANG, CD84, TNFRSF10A, PAM, SAA4, SELPLG, HMOX1, CXCL1, SERPINA5, MMP7, PRSS2, CDH1, FETUB, MFAP5, SLAMF7, TGM2, DECR1, ITGB1BP2, TNFRSF13B, IL4R, FCN2, DEFA1, CEACAM8, TIMP1, IGFBP6, TIMD4, PGF, IGFBP3, LTBP2, TGFBR3, TIE1, MEGF9, PCOLCE, ADM, IL36R, CRTAC1, QPCT, PDCD1LG2, APOM, DPP4, IL6, PTX3, F7, REG1A, PRSS27, SOD2, PAPPA, ACE2, KITLG, CTSL, IL7R, TNXB, MERTK, VSIG2, ANGPT1, SOD1, LEP, AOC3, LILRB5, KIT, C2, MBL2, TNC, CA4, MARCO, PRSS8, VASN, REG3A, IL16, THBS2, PLA2G7, REN, SERPINA12, CCL5, NOTCH1, CD59, PROC, SPARCL1, CD46, CES1, CHL1, CCL18, COL18A1, STK4, NID1, ENG, DCN, SPON2, NCAM1, CCL17, SELL, TNFRSF10B, CD4, SRC, CNDP1, PRELP, SORT1, CCL14, ANGPTL3, C1QTNF1, ADAMTS13, CA1, TEK, HAVCR1, GLO1, FAP, VEGFD, OSMR, LCN2, CD40LG, CCL3, ICAM1, PLXNB2, FCGR2A, IL1RN, CFHR5, LILRB1, LILRB2, THBS4, GP1BA, UMOD, THPO, ST6GAL1, PARP1, LYVE1, PRCP, VCAM1, AGRP, TCN2, IL27, CA3, IL18, FABP2, AMBP, GNLY, ITGAM, TF
